Paper: PMC5642507
Gene lists read by software from the paper's tables and supplementary files (Rummagene). Names were converted to human gene symbols, whatever the organism studied; row order is not kept.

Column: oncotarget-08-69663-s004.xlsx-APP_interactome_0_5-Predicted_Partner_Symbol
Caption: have generated the potential interactome for human APP (β-amyloid precursor protein) and Tau protein (**Supplementary Table 4**)
Genes (484): A2M AATF ABL1 ABL2 ACHE ACIN1 ACTA1 ACTB ACTG1 ACTG2 ADAM22 AKT1 AKT2 ALB AMBP AMPH AP2M1 APAF1 APBA1 APBA2 APBA3 APBB1 APBB2 APBB3 APH1A APLP1 APLP2 APOA1 APOB APOE APPBP2 AR ARRB1 ARRB2 ASAP2 ASPRV1 ATF2 ATF3 ATF4 ATF7 ATN1 ATP2B2 ATXN1 AXIN1 AXL BACE1 BACE2 BAG1 BAG3 BAG4 BBS7 BCAP31 BCL2 BCL2L1 BCL2L11 BCL3 BCR BEX3 BID BIN1 BIRC3 BIRC5 BLMH BLNK BTK CALR CALU CAMK2A CANX CASK CASP10 CASP2 CASP3 CASP6 CASP7 CASP8 CAT CBL CD22 CD247 CDC25A CDC25C CDC37 CDH1 CDK1 CDK16 CDK17 CDK18 CDK5 CDKN1A CDKN1B CELA1 CFLAR CHRNA7 CHUK CITED1 CLSTN1 CLSTN3 CLU CNTN1 COL25A1 COLQ COPS5 CPE CRIPT CRK CRYAA CRYAB CSF2RB CSK CSNK2A1 CSNK2A2 CST3 CTNNB1 CTNND2 CTSD CXCL8 DAB1 DAB2 DAXX DEAF1 DEDD DEDD2 DFFA DISC1 DLG1 DLG3 DLG4 DLGAP1 DNAH1 DNAH12 DNAH14 DNAH3 DNAH6 DNAH7 DNAJC1 DNM1 DNM1L DNM2 DNM3 DOK1 DYNLL1 DYRK1B EGFR EIF2B5 EIF2S1 ELK1 EP300 EPB41L3 ERBB2 ERBB3 ERBB4 ERP44 ETS1 EVL FANCA FANCC FAT1 FGB FKBP4 FKBP8 FLNA FLNB FLOT1 FLOT2 FLT4 FOS FOSB FOSL1 FOSL2 FRS2 FSCN1 FYN GAB1 GAB2 GABBR1 GABBR2 GANAB GART GEMIN5 GFAP GNAO1 GRB2 GRIA2 GRIK2 GRIN1 GRIN2C GRIN2D GSAP GSK3A GSK3B GSN GUCY1B1 GULP1 GZMB H2AX HOMER2 HOMER3 HP HRAS HSD17B10 HSF1 HSP90AA1 HSP90AB1 HSP90B1 HSPA1B HSPA4 HSPA5 HSPA8 HSPB1 HSPB2 HSPB8 HSPD1 HYOU1 ICAM5 IKBKB IKBKE IKBKG IL1B IL2 ILK INPP5D INPPL1 IQGAP1 IRF8 IRS1 IRS2 ITGA3 ITGB1BP1 ITK ITM2A ITM2B ITM2C ITSN1 JDP2 JUN JUND KCNIP3 KCNJ12 KDR KIF1B KIF5A KIF5B KIF5C KIF6 KLC1 KLC2 KLC4 KLK3 KRT18 KRT8 LCAT LCK LCP2 LINGO1 LMNA LRP1 LRP2 LRP8 MAGED1 MAP2K1 MAP2K3 MAP2K4 MAP2K6 MAP2K7 MAP3K1 MAP3K14 MAP3K2 MAP3K3 MAP3K5 MAP3K6 MAP3K7 MAP4K3 MAPK1 MAPK10 MAPK11 MAPK12 MAPK14 MAPK8 MAPK8IP1 MAPK8IP2 MAPK8IP3 MAPK9 MAPKAPK2 MARK1 MAT1A MBP MCL1 MED28 MET MTCH1 MUC1 MYC MYT1 NAPSA NBL1 NCAM1 NCOA1 NCOR2 NCSTN NDN NEFL NEFM NF1 NFASC NFKB1 NFKB2 NFYA NGF NGFR NID1 NLGN1 NOS2 NOS3 NOTCH1 NOTCH2 NR3C1 NSF NTRK1 NUCLEOLIN NUMB OAT PACSIN1 PAK1 PAK2 PAX6 PCBD1 PDGFB PDGFRB PDIA3 PDIA6 PEA15 PGA5 PGC PID1 PIK3R1 PIM1 PIN1 PKMYT1 PLAT PLCG1 PLD1 PLD2 PLEC PLP1 PPIB PPP1R2 PPP2R2B PRKACA PRKACB PRKCB PRKCD PRKD3 PRKN PRRC2A PRSS1 PSEN1 PSEN2 PSENEN PSME3 PTGES3 PTK2 PTK2B PTPN1 PTPN11 PTPN6 PTPRN RAF1 RAI14 RASAL1 RB1 RB1CC1 RCN2 REL RELA RELB RIPK1 RIPK2 RIPK3 ROCK1 RPS6KA3 RPS6KB1 RTN4R RUNX1 RUNX2 S100B SEMA4C SERPINA3 SERPINA4 SERPINB4 SERPING1 SGK3 SH2B2 SH3GL2 SH3KBP1 SHANK2 SHC1 SHC2 SHC3 SHC4 SHCBP1 SIK1 SIK3 SIRT1 SMAD2 SMAD3 SNCA SNRK SNX9 SOS1 SP1 SPARC SPARCL1 SPON1 SPTAN1 SPTBN1 SQSTM1 SRC SRGAP3 STAT1 STAT3 STAU1 STK25 STUB1 STX1A STXBP1 SUPT5H SYNJ2BP SYT11 TAB1 TAB2 TAP1 TBK1 TBP TEK TGFB1 TGFB2 TGFBR1 TGFBR2 TGFBR3 THY1 TJP1 TNF TNFRSF10A TNFRSF10B TNFRSF1A TNFRSF1B TNFRSF21 TNIK TP53 TP53BP2 TPD52L1 TRADD TRAF1 TRAF2 TRAF6 TSC1 TSC2 TUBA4A TUBB TUBB2A TUBB2B TUBB4A TUBB4B UBE2I UBQLN1 UCHL1 UTP14A VIM VLDLR VRK1 VRK2 WEE1 WNK3 WWTR1 XIAP YAP1 YWHAB YWHAE YWHAG YWHAH YWHAQ YWHAZ ZNF24

Column: oncotarget-08-69663-s004.xlsx-TAU_interactome_0_5-Predicted_Partner_Symbol
Caption: have generated the potential interactome for human APP (β-amyloid precursor protein) and Tau protein (**Supplementary Table 4**)
Genes (368): A2M AATF ABAT ACHE ACIN1 ACTB ACTL6B ADAM22 ADD1 ADD2 AJUBA AKAP13 AKT1 AKT1S1 AKT2 AKT3 ALB ANK2 APBA2 APBB1 APBB2 APBB3 APC APLP1 APLP2 APOA1 APOE APP AR ARHGAP32 ARNT2 ARRB1 ARRB2 ASTN1 ATP1A2 ATP1A3 ATP2B2 ATP6V1G2 ATXN1 AXIN1 BAD BAG1 BBS4 BCAN BCAP31 BCAR1 BCL2 BICD1 BIRC7 BMERB1 BRAF BSN CA12 CAMK2A CAMK2B CAMTA1 CASC3 CASP10 CASP3 CASP6 CASP8 CBL CCDC85B CCT2 CCT3 CCT5 CCT6A CCT7 CCT8 CD247 CDC25A CDC25B CDC25C CDC37 CDH10 CDK1 CDK14 CDK16 CDK17 CDK18 CDK5 CDK5R1 CDKN1A CDKN1B CELSR2 CHRNA7 CLASP2 CLCN4 CLIP1 CLIP3 CNTNAP1 COASY CRY2 CRYAB CSNK2A1 CSNK2B CSPG5 CTNND2 CTSD DCTN1 DCTN3 DCX DEAF1 DFFA DISC1 DLG4 DNAJB1 DNM1 DNM3 DOCK3 DTNA DYNC1I1 EDC3 EEF1A2 EGFR EIF2B5 EIF2S1 EIF4B ELAVL4 EPB41L3 EPS15 ERBB2 ESR1 ESR2 FAIM2 FCER2 FOXO1 FOXO3 FOXO4 FSCN1 FYN G3BP1 GAB2 GABARAP GABARAPL2 GABBR2 GAP43 GFAP GNAO1 GNAZ GPM6A GPR37 GRB2 GRIA2 GRIN1 GRIN2B GRM3 GSK3A GSK3B GSN HAP1 HCFC1 HDAC4 HNRNPU HP HPCA HSP90AA1 HSP90AB1 HSPA1B HSPA4 HSPA8 HSPBP1 HSPD1 IGBP1 IKBKE IKBKG ILK INA ING1 IQGAP1 IRS2 KCNB1 KCNJ4 KCNK3 KCNQ2 KIAA0930 KIF1B KIF23 KIF3C KIF5B KIF5C KLC1 KRT18 LARP1 LCK LCP2 LIMK1 LMTK1 LRP1 LRP2 LRP8 LRRK2 LYN MAP1LC3A MAP1LC3B MAP2K6 MAP3K11 MAP3K14 MAP3K3 MAP3K5 MAP3K7 MAPK1 MAPK10 MAPK12 MAPK14 MAPK3 MAPK8 MAPK8IP1 MAPK8IP2 MAPK8IP3 MAPK9 MAPKAPK2 MAPRE3 MARCKS MARK1 MARK2 MARK3 MARK4 MBP MCL1 MDM2 MOAP1 MOB4 MST1R MTOR MUC1 NBR1 NCAM1 NCAN NEDD4L NEFH NEFL NEUROD2 NFKB1 NKX2-2 NMNAT2 NSF NUCLEOLIN OGT OLFM1 OLIG2 OMG OPCML PAFAH1B1 PAK1 PAK2 PARD3 PAWR PDC PDPK1 PEA15 PGAP4 PHKG1 PIN1 PINK1 PKN1 PKN2 PNMA2 POLR2J PPFIA4 PPP1R9A PPP2R1A PPP2R1B PPP2R2A PPP2R2B PPP2R5B PPP2R5D PRKACA PRKAR2A PRKCB PRKCD PRKCI PRKCQ PRKCZ PRKN PSEN1 PSEN2 PTK2 PTPRA RAB6A RAF1 RAI14 RALGPS2 RB1 REEP2 RELA RGS3 RIN1 RIPK1 RPS6 RPS6KA3 RPS6KB1 RTN1 RUNDC3A S100A1 S100B SCN3B SGK3 SGO1 SH3GL2 SHC1 SHC3 SIK3 SIM2 SLC12A5 SLC17A7 SLC1A2 SLC1A3 SNAP25 SNAP91 SNCA SNTA1 SORBS2 SPTAN1 SQSTM1 SRC STAU1 STK11 STK25 STK38 STK4 STRIP1 STRN STRN3 STUB1 STXBP1 SV2A SV2B SYK SYT1 SYT11 TAB1 TAGLN3 TAOK1 THAP3 THRA TJP2 TLX1 TNFAIP3 TNFRSF1A TNK2 TP53 TPD52L1 TPPP TRAF2 TRAF6 TRAK1 TRIP13 TSC1 TSC2 TSPAN7 TTYH1 TUBB TUBB2B UCHL1 VAMP2 VIM WASF3 WDFY3 WEE1 WNK3 XIAP YBX1 YWHAB YWHAE YWHAG YWHAH YWHAZ

Column: oncotarget-08-69663.nxml--Gene_name
Caption: of neuropathological proteins in the OB of subjects with distinct stages of AD (Figure **2**)  Common differentially expressed genes across AD stagingp-ValEGFLAMLOC391636RN5S344SCARNA2FLJ39739MRPL23-AS1SLC39A11LCN10CCHCR1SLC5A11TMSB15BSLIT3RNU7-76PHCRTR1TMEM186RAB7L1SYT13SNORD116-27YTHDC1TREX2TK2IP6K3ESAMRRP7BSNORA36BZNF45PPP1R13L
Genes (18): CCHCR1 EGFLAM ESAM HCRTR1 IP6K3 LCN10 PPP1R13L RAB29 SLC39A11 SLC5A11 SLIT3 SYT13 TK2 TMEM186 TMSB15B TREX2 YTHDC1 ZNF45

Column: oncotarget-08-69663-s002.xlsx-C_vs_Low_AD-GeneName; oncotarget-08-69663-s003.xlsx-LOW_AD-OLFACTORY_BULB
Caption: differentially expressed protein-coding genes were detected in initial, intermediate, and advanced AD stages respectively (**Supplementary Table 2**)
Genes (72): ACSM3 ACVR1C ADAMTS5 BTK CATSPERQ CCHCR1 CHRD CHRNA10 CYP2D6 DCC DDA1 DHRSX DNASE1 EGFLAM FEZF1 FKRP FST GIMAP7 GRM8 HCRTR1 HPCAL1 HSD17B3 IGK IL32 KLC1 KRTAP5-9 LCN10 LPAR3 LRRC73 LYSMD4 MB MBTD1 MMP14 MYADML2 NAMPT NHSL3 NPY1R NQO2 PCLAF PDE10A PDGFD PDPN PLCH1 PPP1R13L PRTN3 PTGR3 RAB29 RASAL1 RGS4 RNF138 SERPINA10 SHISA2 SLC39A11 SLC5A11 SLIT3 SST ST8SIA6 SYT13 TMEM186 TMEM204 TMEM9 TMSB15B TRPV6 TUBB4A UCKL1 UST VIP VXN ZBTB45 ZNF396 ZNF45 ZNF501

Column: oncotarget-08-69663-s002.xlsx-C_vs_Intermediate_AD-GeneName; oncotarget-08-69663-s003.xlsx-INTERMEDIATE_AD-OLFACTORY_BULB
Caption: differentially expressed protein-coding genes were detected in initial, intermediate, and advanced AD stages respectively (**Supplementary Table 2**)
Genes (58): ACE ATP13A5 CCHCR1 CDV3 CIB2 CTAG2 CTXN3 DCLRE1C DDX59 DRC8 EGFLAM EIF2B2 ESAM FBLN2 GJB6 GM2A GTF3C6 HCRTR1 HLA-DRA HLA-DRB3 HMGN2 HMOX2 IFNA5 IMP3 IP6K3 KLLN LCN10 NBPF1 OR2T2 OR5M1 PAGE2 PDGFRL PSME1 RAB29 RASL11B RGS8 SEC14L3 SFRP4 SLC39A11 SLC5A11 SLIT3 SNRPN SPDYE8 SPRY3 STARD13 SYT13 TAF7L TEX35 TK2 TMEM186 TMSB15B TREX2 TUBA8 TYW1B UBE2NL YTHDC1 ZNF30 ZNF654

Column: oncotarget-08-69663-s002.xlsx-C_VS_High_AD-GeneName
Caption: differentially expressed protein-coding genes were detected in initial, intermediate, and advanced AD stages respectively (**Supplementary Table 2**)
Genes (61): ANGPTL8 APOBEC3F BICDL1 BRMS1 CALHM6 CASP1 CCHCR1 CCN1 CD58 CEP68 CES4A CHRM4 CHRND DBNL DHX16 EEF2 EGFLAM ELF1 ESAM FRMD4A GBP1 GPR17 GSTT1 H2AC19 HSPA1A HSPA1B IP6K3 JADE1 KLF11 LCN10 LMO1 MAPK8IP1 NECTIN1 OR2T8 OR6J1 PDIA4 PIGO PMAIP1 POMZP3 PPP1R13L PTPN2 SERPINA1 SERPINH1 SLC35F3 SLC39A11 SLC5A11 SMAD5 SPRR2A TK2 TREX2 TUBA1A UBE2O UIMC1 VSTM5 VWDE YTHDC1 ZNF16 ZNF160 ZNF33B ZNF443 ZNF45

Column: oncotarget-08-69663-s003.xlsx-HIGH_AD-OLFACTORY_BULB
Caption: in different brain structures across AD pathology [15, 22–27]. According to our integrative meta-analysis (**Supplementary Table 3**)
Genes (62): ANGPTL8 APOBEC3F BICDL1 BRMS1 CALHM6 CASP1 CCHCR1 CCN1 CD58 CEP68 CES4A CHRM4 CHRND DBNL DHX16 EEF2 EGFLAM ELF1 ESAM FRMD4A GBP1 GPR17 GSTT1 H2AC19 HSPA1A HSPA1B IP6K3 JADE1 KLF11 LCN10 LMO1 MAPK8IP1 NECTIN1 OR2T8 OR6J1 PDIA4 PIGO PMAIP1 POMZP3 PPP1R13L PTPN2 SERPINA1 SERPINH1 SLC35F3 SLC39A11 SLC5A11 SMAD5 SPRR2A TK2 TREX2 TRIAP1 TUBA1A UBE2O UIMC1 VSTM5 VWDE YTHDC1 ZNF16 ZNF160 ZNF33B ZNF443 ZNF45
